Paper: PMC8084246
Gene lists read by software from the paper's tables and supplementary files (Rummagene). Names were converted to human gene symbols, whatever the organism studied; row order is not kept.

Column: pone.0250620.s001.xlsx-S2_Table-S2_Table_STiTCH_network_of_CCLE
Caption: network for GDSC and CCLE drugs are presented in S1 and S2 Tables in **S1 File**  (XLSX)  Click here for additional data file
Genes (50): ABCG2 RAF1 MAPK1 MAP2K1 ALK ROS1 ERBB2 NR1I2 FLT4 ESR1 FLT1 HDAC1 PDGFRB ERBB4 ERBB3 CDK1 CASP3 MET CCNB1 RET LCK ABL2 STAT3 CFLAR TP53 AKT1 SLK TOP1 KDR EGFR CES1 CYP2C8 CYP3A4 CDK4 PDGFRA MDM2 SRC EGF MCL1 HSP90AA1 KIT LTK MAPK8 FLT3 JUN BRAF EIF2AK3 CDK6 ABCB1 ABL1

Column: pone.0250620.s001.xlsx-S2_Table-Unnamed_1
Caption: network for GDSC and CCLE drugs are presented in S1 and S2 Tables in **S1 File**  (XLSX)  Click here for additional data file
Genes (47): MAPK1 EGF ERBB3 ABL1 CASP3 NR1I2 CDK4 KDR MAPK8 EIF2AK3 TOP1 LCK FLT3 HDAC1 LTK AKT1 MAP2K1 CYP3A4 CFLAR ABCB1 RET JUN KIT ALK CCNB1 MET STAT3 FLT4 ERBB4 CDK1 SLK TP53 ABCG2 BRAF ESR1 ROS1 PDGFRA EGFR HSP90AA1 ERBB2 CDK6 RAF1 SRC CES1 FLT1 MCL1 PDGFRB

Column: pone.0250620.s001.xlsx-S3_Table-S3_Table_GDSC_target_protein_set
Caption: network for GDSC and CCLE drugs are presented in S1 and S2 Tables in **S1 File**  (XLSX)  Click here for additional data file
Genes (163): FLT4 SGK3 INSR PPARG HSP90AA1 FGFR1 A2M NTRK2 SYK MPG MAP3K2 RAC3 CASP8 GSK3A CAMK2G CDK1 MAP2K1 TNFSF11 AURKB EGFR TUBA4A PRKDC MAP2 CDK6 LYN HDAC3 TOP2B TUBD1 CCND1 TYMS CHEK2 XIAP BCL2 AKT2 JAK2 TUBB4B ATIC CSF1R TUBB1 NTRK1 LCK RRM1 HDAC2 CDK2 CDK4 PTK2B PTK2 FGFR2 TUBB MAPK10 PRKD1 ALDH1A2 ITK PTGS2 PDPK1 HDAC1 TUBA1C OBP2A RET SH2B3 RARG HCK AKT1 PARP3 IGF1R BRAF CYP26B1 PARP2 NR1I2 TUBB4A TUBE1 CHEK1 TEK PDK4 HPGDS TUBA1B TBK1 NOLC1 RPS6KB1 DHFR TOP2A ERBB2 TUBB3 MAP2K2 ATOX1 MAP4 FGFR3 SGK2 MCL1 IL1B PDGFRA MAPK9 RARA MAPK8 AKT3 WEE1 LIG1 TUBG1 PDGFRB CYP26A1 LCN1 PPM1D IL6 TNF ARFGAP1 FGF1 POLB CRBN PRKCE PIM3 AURKA ERBB4 TF SMO KIT CDH5 MAPT ALDH1A1 FLT3 BAD PRKCA RARRES1 FNTB GPRC5A CYP26C1 ABL1 SRC AURKC MDM2 ATM TUBA3C FGFR4 PCNA BCL2L2 BCR RXRA MAPK14 CMPK1 RARB RAC2 MTOR KDR RXRB FLT1 NTRK3 BTK TUBA1A RXRG HDAC6 GSK3B RBP4 PIM1 TOP1 HSP90AB1 LIG3 RAC1 CD86 TEC PAK1 PARP1 JUN TUBA8 AR

Column: pone.0250620.s001.xlsx-S4_Table-S4_Table_CCLE_target_protein_set
Caption: network for GDSC and CCLE drugs are presented in S1 and S2 Tables in **S1 File**  (XLSX)  Click here for additional data file
Genes (33): ABL1 SRC KDR MAP2 MDM2 ERBB2 FLT1 CDK6 KIT MET MAPT FLT4 EGFR HSP90AB1 FLT3 TUBB1 ALK ROS1 MAP2K2 TOP1 PDGFRB TOP1MT HSP90AA1 BRAF MAP4 BCL2 RET NR1I2 FGFR1 HDAC9 CDK4 MAP2K1 RAF1

Column: pone.0250620.s001.xlsx-S5_Table-S5_Table_STRING_PPI_network_of_GDSC
Caption: network for GDSC and CCLE drugs are presented in S1 and S2 Tables in **S1 File**  (XLSX)  Click here for additional data file
Genes (173): TUBA8 TBK1 HDAC3 EGFR MTOR CYP26B1 ATIC CD86 ALDH1A2 PPARG AKT2 RARG FLT3 GPRC5A PTGS2 IL1B RAC2 TUBA1A CDK4 PDGFRA FGF1 HCK BRAF MAP2K2 RARB LIG1 AURKA SGK3 TOP2A POLB SGK2 IL6 HSP90AA1 BAD DHFR FLT1 CHEK1 PRKD1 LCN1 AURKB PTK2 HDAC6 TF TUBB4B PIM1 MPG CDK1 FGFR3 HNRNPH1 ATM PPM1D AR PDGFRB PIK3CB CBL RXRA HDAC1 GSK3A FNTB SMO RBP4 TUBG1 HDAC2 CYP26C1 MAPK14 TUBA3C PARP3 TEK RARA FGFR2 NTRK2 LYN CASP8 TUBA1B RAC1 SH2B3 HSP90AB1 ARFGAP1 A2M NR1I2 FLT4 RPS6KA3 HDAC8 ITK TUBB IGF1R BCR MDM2 ERBB2 NTRK3 CCND1 PCNA NIPBL PRKCA CDH5 MAP2K1 FGR MAPK9 INSR KLKB1 CDK6 MAPK8 CYP26A1 BCL2L1 RARRES1 TEC MCL1 RPS6KB1 FGFR1 CMPK1 TUBB1 TUBB4A TOP2B SRC ABL1 RXRB AURKC CHEK2 FGFR4 PARP2 RXRG GSK3B MAP4 NTRK1 SYK KDR ATOX1 PRKDC AKT3 MAPK1 BCL10 AKT1S1 MAP3K2 TNFSF11 NOLC1 TUBB3 ERBB4 PIM3 CDK2 KIT TUBA1C MAP2 BCL2 PTK2B MAPK10 RRM1 PAK1 ALDH1A1 CRBN TNF MAPKAP1 TUBD1 RET PRKCE JUN TUBA4A MAPT AKT1 CSF1R JAK2 CAMK2G PARP1 RAC3 BCL2L2 LCK TOP1 HPGDS BTK PDK4 LIG3 TYMS WEE1 PDPK1

Column: pone.0250620.s001.xlsx-S5_Table-Unnamed_1
Caption: network for GDSC and CCLE drugs are presented in S1 and S2 Tables in **S1 File**  (XLSX)  Click here for additional data file
Genes (174): GSK3B SRC PTGS2 HCK HDAC2 RPS6KB1 RET PTK2 RARA FGFR4 SH2B3 TUBB4B JUN CCND1 BCL2L1 SGK2 NTRK1 TUBB CBL CMPK1 PDPK1 SYK ATM CSF1R ERBB2 RARRES1 HSP90AA1 BTK CYP26A1 PCNA UNC13B FLT3 NIPBL AKT3 MCL1 TNFSF11 PDK4 HNRNPH1 BRAF CDK1 HDAC3 GSK3A CD86 ERBB4 FLT1 RXRB MAP3K2 BCR PRKCE PRKCA ATIC TUBE1 TUBB4A CDH5 MAPT LIG3 PTK2B RRM1 WEE1 LCN1 HDAC6 DHFR TNF MAPK9 CDK2 EGFR CASP8 NOLC1 HDAC8 MAPK14 PDGFRB CAMK2G PDGFRA NTRK3 TUBG1 CDK6 FNTB RBP4 MAPKAP1 MAP2K2 GPRC5A TUBA1C LCK FLT4 PIM1 MAP2K1 RPS6KA3 NR1I2 PIM3 FGFR3 NTRK2 CHEK2 TUBA1A LYN MDM2 TNFAIP8 FGF1 BCL2L2 PARP3 TOP1 IL1B KDR HDAC1 TUBA8 BCL10 RAC2 TUBA3C IGF1R BAD MAPK8 TEC XIAP TUBB3 FGFR2 MTOR MAP4 PARP1 RAC1 TUBA1B MAP2 MAPK10 PPARG SGK3 HSP90AB1 TOP2A AURKC TUBD1 LIG1 RARG ARFGAP1 KLKB1 SMO PRKDC IL6 POLB RARB BCL2 PIK3CB CRBN CYP26B1 INSR AKT1S1 AURKA AURKB TF TEK AKT2 CYP26C1 TUBB1 AR CDK4 PARP2 AKT1 JAK2 TBK1 MPG PRKD1 PAK1 TOP2B TYMS ITK ALDH1A1 PPM1D FGFR1 FGR TUBA4A RXRA CHEK1 RAC3 KIT MAPK1 RXRG ALDH1A2 HPGDS

Column: pone.0250620.s001.xlsx-S6_Table-S6_Table_STRING_PPI_network_of_CCLE
Caption: network for GDSC and CCLE drugs are presented in S1 and S2 Tables in **S1 File**  (XLSX)  Click here for additional data file
Genes (32): HSP90AA1 FGFR1 NR1I2 FLT4 HDAC9 KIT CDK4 PDGFRB BRAF FLT1 MET ALK RET SRC MAP2 CDK6 ABL1 EGFR MAP2K1 KDR MAP4 MAP2K2 FLT3 ROS1 BCL2 TOP1MT MAPT RAF1 HSP90AB1 MDM2 TOP1 ERBB2

Column: pone.0250620.s001.xlsx-S6_Table-Unnamed_1
Caption: network for GDSC and CCLE drugs are presented in S1 and S2 Tables in **S1 File**  (XLSX)  Click here for additional data file
Genes (32): SRC TOP1MT MDM2 MAP4 BCL2 HDAC9 MAP2 MAPT MET FLT3 HSP90AB1 ERBB2 KDR RAF1 BRAF CDK4 RET ROS1 PDGFRB FLT1 NR1I2 HSP90AA1 KIT CDK6 FGFR1 EGFR TOP1 MAP2K2 MAP2K1 FLT4 TUBB1 ALK
